Paper: PMC12303973
Source: Rummagene, which extracts columns of genes from supplementary tables. Genes are given as human symbols even where the study used another organism, and not in the table's order.

Column: fphys-16-1619673.nxml-TABLE_1-Primary_antibodies
Genes (8): EGR1 VIP PROK2 AVP NMS CCK FOS VIPR2
